Paper: PMC10053618 (part 8 of 10)
Gene lists read by software from the paper's tables and supplementary files (Rummagene). Names were converted to human gene symbols, whatever the organism studied; row order is not kept.

Column: 13073_2023_1169_MOESM3_ESM.xlsx-Table_S34-Unnamed_3
Genes (1453): AAGAB, AASDHPPT, ABCC12, ABCC2, ABCC5, ABHD3, ABI1, ABRAXAS2, ABTB3, ACAD10, ACAP1, ACAP3, ACBD5, ACBD6, ACOT11, ACP6, ACSL3, ACSL6, ACSM3, ACSS1, ACTR1A, ADAM20, ADAM33, ADAMTS10, ADAMTS9, ADAMTSL4, ADAT3, ADCK1, ADGRB2, ADI1, ADK, ADPGK, ADPRHL1, ADSL, AEN, AFG3L2, AGAP6, AGL, AGTPBP1, AIG1, AIMP2, AK2, AKAP8L, ALDH1A1, ALG14, ALKBH3, ALOX12, AMDHD2, AMER2, AMH, AMN1, AMZ2, ANAPC15, ANAPC2, ANAPC5, ANGPTL8, ANKDD1B, ANKFY1, ANKIB1, ANKMY1, ANKRD33B, ANKS3, ANO9, ANXA2R, ANXA7, AOC1, AOX1, AP1G2, AP1M2, AP3S2, APBA3, APBB3, APOD, APPL1, AQR, AREG, ARF6, ARFGAP1, ARFGAP3, ARHGAP5, ARHGDIB, ARHGEF2, ARID3A, ARMH3, ARPC2, ARPC4, ARPC5L, ARSA, ASCC1, ASCL2, ASNS, ASPNAT, ATAD2B, ATAD3B, ATE1, ATG10, ATG14, ATG16L2, ATP2A3, ATP2C2, ATP5F1A, ATP5F1B, ATP5MGL, ATP5PB, ATP6V0A2, ATP6V0E1, ATP6V0E2, ATP6V1E1, ATP6V1H, ATP8A2, ATP8B4, ATPSCKMT, ATRAID, ATXN7L2, ATXN7L3B, AUP1, AURKA, AVIL, B3GLCT, BABAM2, BACC1, BAHD1, BBLN, BBS2, BBS4, BCAS4, BEST1, BFAR, BICD1, BLM, BLMH, BLTP3B, BRAT1, BRICD5, BROX, BSPRY, BTAF1, BTBD1, BTLA, BUD23, C11orf98, C12orf75, C15orf62, C17orf67, C18orf21, C19orf38, C1GALT1, C1QBP, C1orf159, C5orf15, C6orf163, C6orf62, CACNA1E, CAD, CAMSAP2, CAMTA1, CAND1, CANX, CAPN10, CAPN15, CAPS, CATSPER2, CATSPERB, CATSPERG, CBX4, CCDC102B, CCDC112, CCDC12, CCDC136, CCDC14, CCDC142, CCDC154, CCDC17, CCDC194, CCDC28B, CCDC43, CCDC47, CCDC6, CCDC69, CCNL1, CCNL2, CCNY, CCNYL1, CCZ1, CD24, CD247, CD38, CD6, CD79A, CDC123, CDC23, CDC25B, CDC73, CDCA7, CDH1, CDK12, CDK6, CDKL3, CDYL, CEACAM5, CEACAM6, CEL, CEMIP2, CENATAC, CENPO, CENPT, CEP131, CEP164, CEP295NL, CEP85, CERS6, CES3, CFAP298-TCP10L, CFAP68, CFAP70, CFAP92, CFAP97, CHCHD3, CHD6, CHKA, CHKB, CHMP1B, CHMP2B, CHMP4A, CHST15, CIAPIN1, CISH, CITED2, CKS2, CLDN15, CLDN4, CLDN7, CLEC18A, CLEC2B, CLINT1, CLK1, CLK2, CLK4, CLPX, CMAS, CNNM3, CNOT7, CNTRL, COG2, COL13A1, COL17A1, COL27A1, COMMD1, COMMD7, COPS5, COPS7A, COPS8, COPZ1, COPZ2, COQ10A, COQ2, COQ6, CORO1B, COX18, COX19, COX5A, COX6B1, CPNE3, CPPED1, CPSF1, CPSF6, CREBZF, CRLF1, CROCC, CRYGS, CSAD, CSGALNACT2, CSNK1A1, CSNK2A1, CSNK2A2, CSNK2B, CSRNP2, CSTB, CSTF1, CTC1, CTNNBIP1, CUL3, CUL9, CUTA, CXCL1, CXXC1, CYB561D1, CYLD, CYP11A1, DAD1, DAP3, DAPK1, DARS1, DCAF11, DCAF8, DCK, DCTD, DCTN2, DCTN6, DCUN1D5, DDA1, DDX17, DDX19B, DDX28, DDX51, DDX56, DECR1, DEDD, DENND10, DENND6A, DGAT2, DGCR8, DGKZ, DHRS7, DHRS7B, DHX35, DHX40, DIRAS1, DIS3L, DLG1, DLG2, DMTF1, DNAAF9, DNAJA2, DNAJB11, DNAJB12, DNAJC17, DNAJC28, DNAJC7, DNASE1, DNASE1L2, DNHD1, DNMT3A, DNTTIP1, DPH7, DPP8, DRAM2, DRAP1, DTD1, DUOX2, DUSP3, DYNC1I1, DYNC2I1, DYNLRB1, E2F3, EBAG9, EBLN2, EDAR, EDEM2, EEF1G, EFCAB11, EGLN2, EHF, EI24, EID1, EID2, EID3, EIF2AK1, EIF2AK3, EIF2B3, EIF2D, EIF3D, EIF3J, EIF3K, EIF4E2, EIPR1, ELF3, ELMOD3, ELOC, ELP6, EMC4, EMC7, EML3, EML6, EMX2, ENOPH1, ENOSF1, ENSA, EPCAM, EPHA6, EPHB2, EPPK1, EPS15, EPS15L1, ERCC3, ERGIC3, ERV3-1, ERVK3-1, ESD, ESPL1, ESYT1, ETF1, ETV2, EXD3, EXOSC7, EXOSC9, EZR, FAAP100, FABP4, FAF1, FAM110A, FAM120AOS, FAM162A, FAM177A1, FAM216A, FAM229A, FARSB, FASN, FBH1, FBRSL1, FBXL17, FBXL19, FBXL4, FBXO25, FBXO30, FBXO32, FBXO41, FBXO46, FBXW7, FCGBP, FCRL1, FDFT1, FEM1B, FFAR4, FGF2, FH, FIBP, FIP1L1, FKBP11, FKRP, FLYWCH1, FNDC10, FNDC4, FNTA, FOXD4L5, FOXO6, FOXP1, FOXP4, FRYL, FSIP1, FTO, FUBP3, FUT4, FYTTD1, FZD5, GABBR1, GABPA, GAK, GALNT11, GALNT17, GALR1, GAPDH, GAS2, GATAD1, GATC, GBE1, GBGT1, GBP6, GBX1, GCA, GCFC2, GCNT2, GDE1, GGPS1, GGT7, GIGYF1, GIMAP7, GINM1, GINS3, GLO1, GLRB, GLT1D1, GLUD1, GLYAT, GMPPB, GMPS, GNA13, GNG5, GNRH1, GOLGA3, GOLGA5, GOLPH3, GOT2, GP1BB, GPAM, GPANK1, GPATCH3, GPATCH8, GPD1, GPI, GPR35, GPRC5A, GPSM1, GRIN2B, GRIN3A, GRSF1, GSDMB, GSE1, GSR, GSTA4, GSTK1, GTF3A, GTF3C6, GUF1, GYG1, GYPA, H2AC18, H2AC6, H2BC4, H4C2, H4C3, H4C4, HABP2, HABP4, HACD2, HAGHL, HBG2, HBP1, HBS1L, HDAC10, HDAC3, HDAC4, HDAC7, HECTD4, HEMGN, HENMT1, HERPUD1, HES6, HGSNAT, HIC2, HK2, HKDC1, HLA-G, HMG20A, HMGCL, HMOX1, HNRNPA2B1, HNRNPK, HOOK2, HOXA6, HOXB5, HOXC4, HPCAL4, HS3ST2, HSD17B8, HSF4, HSPA4L, HTR7, HTT, HYPK, IARS2, ID2, IDH3B, IDNK, IER2, IER3, IFNAR2, IFT172, IFT20, IFT22, IFT70A, IHO1, IK, IL10RA, IL10RB, IL18R1, IMMT, IMPACT, INAFM1, INF2, INHBB, INKA2, INPP5B, INPP5E, INPPL1, INTS12, IPPK, IRAK2, IREB2, IRF2, IRF2BPL, IRX1, IRX3, ISY1, ITFG2, ITIH4, JMJD7-PLA2G4B, JRK, KANSL2, KANSL3, KAT2A, KATNA1, KBTBD2, KBTBD4, KCMF1, KCNAB2, KCND2, KCNH2, KCNIP2, KCNJ15, KCNMB3, KCNS3, KCNT2, KCTD17, KCTD18, KCTD9, KDM5A, KHNYN, KHSRP, KIAA0513, KIAA1191, KIAA1549L, KIAA1614, KIFAP3, KIFC1, KIFC2, KLC1, KLHDC2, KLHDC9, KLHL11, KLHL2, KLHL25, KMT2B, KPNA1, KPNA4, KPNA6, KRABD3, KRABD5, KRT18, KRT19, KRT8, KYAT3, KYNU, L3MBTL1, LACTB2, LAIR1, LAPTM4A, LCAT, LCMT1, LCN2, LDHA, LDLRAD4, LEAP2, LENG8, LEO1, LEP, LGALS4, LIME1, LIN54, LLGL2, LLPH, LMF2, LMO2, LMTK1, LOC102724971, LOC112267968, LOC112694756, LRIG3, LRP4, LRRC1, LRRC14, LRRC36, LRRC37B, LRRC56, LRRC66, LRRFIP2, LRRIQ3, LRRK1, LSM12, LTAP1, LTB4R2, LUC7L, LY6G5B, LYAR, LYRM2, LZIC, LZTS2, MACO1, MAFF, MAFK, MAIP1, MAL2, MALT1, MAN2C1, MAP1LC3B, MAP3K21, MAP3K7, MAP7, MAPK6, MAPK8IP3, MAPKAP1, MAPKBP1, MAPRE2, MATCAP1, MBD1, MDFIC, ME2, MED18, MED4, MEGF6, MEMO1, METAP1, METRNL, METTL25, METTL27, METTL2A, METTL8, MFF, MFSD6L, MIB2, MICAL1, MICAL3, MICOS10, MICU2, MIEN1, MIF4GD, MILR1, MINAR1, MINDY2, MISFA, MLH1, MLLT11, MLLT3, MLXIPL, MMADHC, MMD, MOAP1, MOB3C, MOGS, MON2, MOV10L1, MPLKIP, MR1, MRM3, MROH7, MRPL10, MRPL24, MRPL33, MRPL37, MRPL43, MRPL45, MRPL49, MRPS10, MRPS14, MRPS27, MRPS31, MRPS35, MRPS9, MRRF, MRS2, MSANTD1, MT1X, MTA1, MTDH, MTMR14, MTMR2, MTMR4, MTPAP, MTUS2, MUC4, MUC5B, MVB12A, MXD3, MYBL2, MYEOV, MYH4, MYL6B, MYO15B, MYO18A, MYO7A, MZF1, NAAA, NABP2, NACC2, NADSYN1, NAMPT, NARS1, NBPF1, NBPF10, NBR1, NCAM1, NCK1, NCOA3, NCOR2, NDFIP1, NDFIP2, NDN, NDUFA12, NDUFA6, NDUFAF1, NDUFAF6, NDUFB10, NDUFB4, NDUFB9, NDUFS1, NDUFS2, NDUFS3, NEDD1, NEDD8, NEURL4, NFKBID, NGLY1, NGRN, NHP2, NIBAN3, NIF3L1, NINJ2, NIPAL3, NIPSNAP1, NIPSNAP2, NIPSNAP3A, NISCH, NKTR, NME3, NMNAT1, NMRAL1, NOCT, NOL10, NOL12, NOL7, NOXA1, NPAS3, NPIPB4, NPLOC4, NR2F1, NR4A3, NRBP1, NRBP2, NRG1, NRIP1, NSMCE1, NUB1, NUDT19, NUDT5, NUP85, NUPR1, NXPE3, OAT, OCIAD1, OGFRL1, OGG1, OLIG1, OLIG2, OPRD1, ORC6, ORMDL2, OSBPL3, OSTM1, OXER1, PACSIN1, PAGR1, PALD1, PAN2, PAQR8, PARD6B, PARK7, PARP15, PCDHB15, PCDHB2, PCDHGA1, PCDHGA10, PCDHGA11, PCDHGA12, PCDHGA2, PCDHGA3, PCDHGA4, PCDHGA5, PCDHGA6, PCDHGA7, PCDHGA8, PCDHGA9, PCDHGB1, PCDHGB2, PCDHGB3, PCDHGB4, PCDHGB5, PCDHGC4, PCDHGC5, PCED1A, PCGF5, PCNP, PCNT, PCSK7, PDCD2, PDCD4, PDCD5, PDCL3, PDE4C, PDE6B, PDE8A, PDE8B, PDHB, PDHX, PDPK1, PDSS2, PEX11B, PFKM, PGGHG, PGRMC2, PHAF1, PHB2, PHF20, PHF7, PHKB, PHLDB3, PHRF1, PIAS1, PICK1, PIDD1, PIEZO1, PIGG, PIGR, PIGS, PIK3CB, PILRB, PIP4K2C, PIP5K1C, PKD1, PKM, PLAG1, PLCL2, PLEC, PLEKHF2, PLEKHG3, PLEKHH3, PLEKHO1, PLK3, PLPP2, PLRG1, PLXNA4, PMAIP1, PMPCB, PNMA1, PNMT, PNRC1, POLD1, POLE, POLN, POLR2F, POLR2J2, POLR3G, POLR3GL, POMP, POU5F2, PPBP, PPCDC, PPCS, PPEF2, PPM1N, PPP1CC, PPP1R10, PPP1R11, PPP1R12C, PPP1R15B, PPP1R7, PPP3CC, PPP3R1, PRDM1, PRDM2, PREP, PRH1, PRKAB2, PRKACA, PRKAG1, PRKCQ, PRKRA, PRMT2IP, PRORP, PRPF3, PRPF38B, PRPH2, PRPSAP1, PRR12, PRR22, PRR5L, PRSS53, PRUNE1, PRX, PRXL2C, PSKH1, PSMA1, PSMB2, PSMB3, PSMB5, PSMB7, PSMC1, PSMC4, PSMC5, PSMD1, PSMD12, PSMD13, PSMD6, PSMD7, PSMD8, PSME1, PSME3IP1, PSME4, PSORS1C1, PSPN, PSTPIP2, PTBP1, PTPN18, PTPRA, PTRHD1, PVALB, PYGL, PYM1, QNG1, QTMAN, RAB10, RAB12, RAB14, RAB29, RAB2A, RAB40B, RABEP1, RABEP2, RABGEF1, RACGAP1, RAD51D, RAD52, RAD54L2, RAI1, RANBP9, RARG, RARRES2, RASA2, RASGRP2, RASSF5, RBM12B, RBM14, RBM28, RBM47, RBM5, RBM8A, RC3H1, RCAN2, RCBTB1, RCHY1, RDH16, RDH5, RECQL5, REEP4, REEP5, REG4, RGPD5, RGS12, RHNO1, RHOA, RHOF, RHPN1, RIF1, RIPK3, RITA1, RMC1, RMI2, RNF121, RNF130, RNF170, RNF40, RNF41, RNF44, RNF8, RP9, RPA1, RPL23A, RPL37, RPL7A, RPLP0, RPP38, RPP40, RPRD1A, RPSA, RRH, RRP36, RSRC2, RSRP1, RTF2, RTL10, RTN4IP1, RTTN, RUSF1, RWDD2B, RXYLT1, S100A6, S1PR5, SAA1, SACK1H, SAMM50, SAP18, SAR1B, SARS1, SBF1, SCARB2, SCD, SCNM1, SCRIB, SCRN3, SCYL3, SDAD1, SDE2, SDF4, SDHB, SEC23IP, SEC24A, SEC24B, SELENOS, SENP2, SEPHS2, SEPTIN11, SERGEF, SERINC3, SERPINA5, SERTAD3, SETDB2, SF3A2, SFXN2, SGPP2, SH2D1B, SHD, SHISA2, SHPK, SHROOM1, SIGMAR1, SIN3B, SIPA1, SIRAL1, SIX2, SLBP, SLC12A2, SLC12A4, SLC16A7, SLC1A4, SLC25A1, SLC25A12, SLC25A15, SLC25A28, SLC25A3, SLC25A46, SLC28A1, SLC29A4, SLC35G5, SLC37A4, SLC38A10, SLC44A1, SLC44A4, SLC45A1, SLC49A3, SLC49A4, SLC4A1AP, SLC4A8, SLC60A2, SLC7A10, SLFNL1, SLITRK5, SMAD2, SMAP1, SMARCB1, SMCO4, SMIM10L1, SMIM20, SMYD3, SNAP29, SNF8, SNRNP200, SNRNP70, SNRPC, SNRPN, SNX1, SNX5, SNX8, SORCS1, SOX12, SP140, SPACA6, SPATA25, SPCS1, SPCS2, SPDYA, SPG11, SPG21, SPHK2, SPIDR, SPINT2, SPMIP4, SPON1, SPPL2B, SPRED3, SPRING1, SPRYD7, SPTBN5, SPTLC1, SREK1, SRGAP2, SRP54, SRPRA, SRRM2, SRRM3, SRSF10, SRSF8, SSBP1, SSR1, SSR2, SSU72, ST14, ST20-MTHFS, ST6GALNAC6, STAB1, STAMBPL1, STARD10, STIL, STK24, STK38, STKLD1, STN1, STX18, STX8, SUCLA2, SUGP1, SULT1A4, SUMO1, SUN2, SYCP3, SYF2, SZRD1, SZT2, TADA2B, TAF1C, TARS1, TAS2R19, TAS2R3, TAS2R30, TAS2R31, TAS2R46, TBC1D1, TBC1D3, TBC1D3G, TBCB, TBCC, TCAIM, TCIRG1, TEN1, TEPSIN, TERF2IP, TFF3, TFIP11, TGFBR3L, THOC1, TIGD3, TIMM23, TIPRL, TLK1, TLK2, TLNRD1, TMA16, TMBIM4, TMC5, TMC6, TMC8, TMED1, TMEM11, TMEM131L, TMEM138, TMEM147, TMEM167B, TMEM175, TMEM192, TMEM259, TMEM260, TMEM267, TMEM39A, TMEM45B, TMEM54, TMEM63A, TMEM69, TMEM80, TMEM87A, TMEM9, TMEM9B, TMPPE, TMX2, TNFRSF10B, TNFRSF14, TNFRSF1A, TNFRSF25, TNFSF12-TNFSF13, TNK2, TNN, TNRC6C, TNS4, TONSL, TOR1AIP1, TOR4A, TOX3, TPCN1, TPCN2, TPD52, TPI1, TPK1, TPM1, TPRG1, TRAPPC1, TRIB3, TRIM11, TRIM52, TRIM63, TRIP4, TRMT44, TRMT6, TRPC4AP, TRPT1, TRPV1, TRPV3, TRRAP, TSEN15, TSPAN17, TSPAN5, TSPEAR, TSPOAP1, TSPYL4, TTC1, TTC17, TTC31, TTC34, TTL, TTLL1, TUBB4A, TUBE1, TUBGCP6, TUG1, TULP4, TYK2, U2AF2, UBA7, UBAP1, UBAP1L, UBC, UBE2D2, UBE2D4, UBE2E3, UBE2K, UBE2L3, UBE2Q2, UBQLN1, UBXN1, UCHL3, UCP3, UEVLD, UFC1, UFD1, UNC13D, UNC93B1, UPK3BL1, UPK3BL2, UPP1, UQCC1, UQCRFS1, URI1, UROS, USE1, USP30, UTP14C, VAPA, VDAC1, VIL1, VMA22, VMAC, VPS25, VPS26A, VPS26C, VPS33A, VPS53, VPS72, WASHC3, WBP11, WDR11, WDR20, WDR27, WDR43, WDR53, WDR54, WDR77, WDR90, WDR97, WIPI1, WNT10B, WSB1, WTAP, WWP1, XPO5, XRCC6, XYLT1, YARS2, YBEY, YJEFN3, YPEL1, YPEL2, YTHDF1, YTHDF2, YTHDF3, YWHAB, YWHAE, YWHAZ, ZBED8, ZBTB22, ZBTB43, ZBTB45, ZBTB5, ZC3H6, ZCRB1, ZCWPW2, ZDHHC11, ZDHHC11B, ZDHHC3, ZDHHC6, ZFAND3, ZFP3, ZFPM1, ZMYND8, ZNF117, ZNF142, ZNF16, ZNF251, ZNF268, ZNF28, ZNF280B, ZNF32, ZNF324, ZNF333, ZNF37A, ZNF436, ZNF440, ZNF441, ZNF469, ZNF500, ZNF512, ZNF513, ZNF526, ZNF559, ZNF580, ZNF594, ZNF669, ZNF676, ZNF692, ZNF727, ZNF76, ZNF783, ZNF785, ZNF862, ZNG1B, ZRANB1, ZSCAN25, ZSCAN5A

Column: 13073_2023_1169_MOESM3_ESM.xlsx-Table_S34-Unnamed_4
Genes (1448): AAGAB, AASDHPPT, ABCC12, ABCC2, ABCC5, ABHD3, ABI1, ABRAXAS2, ABTB3, ACAD10, ACAP1, ACAP3, ACBD5, ACBD6, ACOT11, ACP6, ACSL3, ACSL6, ACSM3, ACSS1, ACTR1A, ADAM20, ADAM33, ADAMTS10, ADAMTS9, ADAMTSL4, ADAT3, ADCK1, ADGRB2, ADI1, ADK, ADPGK, ADPRHL1, ADSL, AEN, AFG3L2, AGAP6, AGL, AGTPBP1, AIG1, AIMP2, AK2, AKAP8L, ALDH1A1, ALG14, ALKBH3, ALOX12, AMDHD2, AMER2, AMH, AMN1, AMZ2, ANAPC15, ANAPC2, ANAPC5, ANGPTL8, ANKDD1B, ANKFY1, ANKIB1, ANKMY1, ANKRD33B, ANKS3, ANO9, ANXA2R, ANXA7, AOC1, AOX1, AP1G2, AP1M2, AP3S2, APBA3, APBB3, APOD, APPL1, AQR, AREG, ARF6, ARFGAP1, ARFGAP3, ARHGAP5, ARHGDIB, ARHGEF2, ARID3A, ARMH3, ARPC2, ARPC4, ARPC5L, ARSA, ASCC1, ASCL2, ASNS, ASPNAT, ATAD2B, ATAD3B, ATE1, ATG10, ATG14, ATG16L2, ATP2A3, ATP2C2, ATP5F1A, ATP5F1B, ATP5MGL, ATP5PB, ATP6V0A2, ATP6V0E1, ATP6V0E2, ATP6V1E1, ATP6V1H, ATP8A2, ATP8B4, ATPSCKMT, ATRAID, ATXN7L2, ATXN7L3B, AUP1, AURKA, AVIL, B3GLCT, BABAM2, BACC1, BAHD1, BBLN, BBS2, BBS4, BCAS4, BEST1, BFAR, BICD1, BLM, BLMH, BLTP3B, BRAT1, BRICD5, BROX, BSPRY, BTAF1, BTBD1, BTLA, BUD23, C11orf98, C12orf75, C15orf62, C17orf67, C18orf21, C19orf38, C1GALT1, C1QBP, C1orf159, C5orf15, C6orf163, C6orf62, CACNA1E, CAD, CAMSAP2, CAMTA1, CAND1, CANX, CAPN10, CAPN15, CAPS, CATSPER2, CATSPERB, CATSPERG, CBX4, CCDC102B, CCDC112, CCDC12, CCDC136, CCDC14, CCDC142, CCDC154, CCDC17, CCDC194, CCDC28B, CCDC43, CCDC47, CCDC6, CCDC69, CCNL1, CCNL2, CCNY, CCNYL1, CCZ1, CD24, CD247, CD38, CD6, CD79A, CDC123, CDC23, CDC25B, CDC73, CDCA7, CDH1, CDK12, CDK6, CDKL3, CDYL, CEACAM5, CEACAM6, CEL, CEMIP2, CENATAC, CENPO, CENPT, CEP131, CEP164, CEP295NL, CEP85, CERS6, CES3, CFAP298-TCP10L, CFAP68, CFAP70, CFAP92, CFAP97, CHCHD3, CHD6, CHKA, CHKB, CHMP1B, CHMP2B, CHMP4A, CHST15, CIAPIN1, CISH, CITED2, CKS2, CLDN15, CLDN4, CLDN7, CLEC18A, CLEC2B, CLINT1, CLK1, CLK2, CLK4, CLPX, CMAS, CNNM3, CNOT7, CNTRL, COG2, COL13A1, COL17A1, COL27A1, COMMD1, COMMD7, COPS5, COPS7A, COPS8, COPZ1, COPZ2, COQ10A, COQ2, COQ6, CORO1B, COX18, COX19, COX5A, COX6B1, CPNE3, CPPED1, CPSF1, CPSF6, CREBZF, CRLF1, CROCC, CRYGS, CSAD, CSGALNACT2, CSNK1A1, CSNK2A1, CSNK2A2, CSNK2B, CSRNP2, CSTB, CSTF1, CTC1, CTNNBIP1, CUL3, CUL9, CUTA, CXCL1, CXXC1, CYB561D1, CYLD, CYP11A1, DAD1, DAP3, DAPK1, DARS1, DCAF11, DCAF8, DCK, DCTD, DCTN2, DCTN6, DCUN1D5, DDA1, DDX17, DDX19B, DDX28, DDX51, DDX56, DECR1, DEDD, DENND10, DENND6A, DGAT2, DGCR8, DGKZ, DHRS7, DHRS7B, DHX35, DHX40, DIRAS1, DIS3L, DLG1, DLG2, DMTF1, DNAAF9, DNAJA2, DNAJB11, DNAJB12, DNAJC17, DNAJC28, DNAJC7, DNASE1, DNASE1L2, DNHD1, DNMT3A, DNTTIP1, DPH7, DPP8, DRAM2, DRAP1, DTD1, DUOX2, DUSP3, DYNC1I1, DYNC2I1, DYNLRB1, E2F3, EBAG9, EBLN2, EDAR, EDEM2, EEF1G, EFCAB11, EGLN2, EHF, EI24, EID1, EID2, EID3, EIF2AK1, EIF2AK3, EIF2B3, EIF2D, EIF3D, EIF3J, EIF3K, EIF4E2, EIPR1, ELF3, ELMOD3, ELOC, ELP6, EMC4, EMC7, EML3, EML6, EMX2, ENOPH1, ENOSF1, ENSA, EPCAM, EPHA6, EPHB2, EPPK1, EPS15, EPS15L1, ERCC3, ERGIC3, ERV3-1, ERVK3-1, ESD, ESPL1, ESYT1, ETF1, ETV2, EXD3, EXOSC7, EXOSC9, EZR, FAAP100, FABP4, FAF1, FAM110A, FAM120AOS, FAM162A, FAM177A1, FAM216A, FAM229A, FARSB, FASN, FBH1, FBRSL1, FBXL17, FBXL19, FBXL4, FBXO25, FBXO30, FBXO32, FBXO41, FBXO46, FBXW7, FCGBP, FCRL1, FDFT1, FEM1B, FFAR4, FGF2, FH, FIBP, FIP1L1, FKBP11, FKRP, FLYWCH1, FNDC10, FNDC4, FNTA, FOXD4L5, FOXO6, FOXP1, FOXP4, FRYL, FSIP1, FTO, FUBP3, FUT4, FYTTD1, FZD5, GABBR1, GABPA, GAK, GALNT11, GALNT17, GALR1, GAPDH, GAS2, GATAD1, GATC, GBE1, GBGT1, GBP6, GBX1, GCA, GCFC2, GCNT2, GDE1, GGPS1, GGT7, GIGYF1, GIMAP7, GINM1, GINS3, GLO1, GLRB, GLT1D1, GLUD1, GLYAT, GMPPB, GMPS, GNA13, GNG5, GNRH1, GOLGA3, GOLGA5, GOLPH3, GOT2, GP1BB, GPAM, GPANK1, GPATCH3, GPATCH8, GPD1, GPI, GPR35, GPRC5A, GPSM1, GRIN2B, GRIN3A, GRSF1, GSDMB, GSE1, GSR, GSTA4, GSTK1, GTF3A, GTF3C6, GUF1, GYG1, GYPA, H2AC6, H2BC4, H4C2, H4C3, H4C4, HABP2, HABP4, HACD2, HAGHL, HBG2, HBP1, HBS1L, HDAC10, HDAC3, HDAC4, HDAC7, HECTD4, HEMGN, HENMT1, HERPUD1, HES6, HGSNAT, HIC2, HK2, HKDC1, HLA-G, HMG20A, HMGCL, HMOX1, HNRNPA2B1, HNRNPK, HOOK2, HOXA6, HOXB5, HOXC4, HPCAL4, HS3ST2, HSD17B8, HSF4, HSPA4L, HTR7, HTT, HYPK, IARS2, ID2, IDH3B, IDNK, IER2, IER3, IFNAR2, IFT172, IFT20, IFT22, IFT70A, IHO1, IK, IL10RA, IL10RB, IL18R1, IMMT, IMPACT, INAFM1, INF2, INHBB, INKA2, INPP5B, INPP5E, INPPL1, INTS12, IPPK, IRAK2, IREB2, IRF2, IRF2BPL, IRX1, IRX3, ISY1, ITFG2, ITIH4, JMJD7-PLA2G4B, JRK, KANSL2, KANSL3, KAT2A, KATNA1, KBTBD2, KBTBD4, KCMF1, KCNAB2, KCND2, KCNH2, KCNIP2, KCNJ15, KCNMB3, KCNS3, KCNT2, KCTD17, KCTD18, KCTD9, KDM5A, KHNYN, KHSRP, KIAA0513, KIAA1191, KIAA1549L, KIAA1614, KIFAP3, KIFC1, KIFC2, KLC1, KLHDC2, KLHDC9, KLHL11, KLHL2, KLHL25, KMT2B, KPNA1, KPNA4, KPNA6, KRABD3, KRABD5, KRT18, KRT19, KRT8, KYAT3, KYNU, L3MBTL1, LACTB2, LAIR1, LAPTM4A, LCAT, LCMT1, LCN2, LDHA, LDLRAD4, LEAP2, LENG8, LEO1, LEP, LGALS4, LIME1, LIN54, LLGL2, LLPH, LMF2, LMO2, LMTK1, LOC112694756, LOC122526780, LOC728743, LRIG3, LRP4, LRRC1, LRRC14, LRRC36, LRRC37B, LRRC56, LRRC66, LRRFIP2, LRRIQ3, LRRK1, LSM12, LTAP1, LTB4R2, LUC7L, LY6G5B, LYAR, LYRM2, LZIC, LZTS2, MACO1, MAFF, MAFK, MAIP1, MAL2, MALT1, MAN2C1, MAP1LC3B, MAP3K21, MAP3K7, MAP7, MAPK6, MAPK8IP3, MAPKAP1, MAPKBP1, MAPRE2, MATCAP1, MBD1, MDFIC, ME2, MED18, MED4, MEGF6, MEMO1, METAP1, METRNL, METTL25, METTL27, METTL2A, METTL8, MFF, MFSD6L, MIB2, MICAL1, MICAL3, MICOS10, MICU2, MIEN1, MIF4GD, MILR1, MINAR1, MINDY2, MISFA, MLH1, MLLT11, MLLT3, MLXIPL, MMADHC, MMD, MOAP1, MOB3C, MOGS, MON2, MOV10L1, MPLKIP, MR1, MRM3, MROH7, MRPL10, MRPL24, MRPL33, MRPL37, MRPL43, MRPL45, MRPL49, MRPS10, MRPS14, MRPS27, MRPS31, MRPS35, MRPS9, MRRF, MRS2, MSANTD1, MT1X, MTA1, MTDH, MTMR14, MTMR2, MTMR4, MTPAP, MTUS2, MUC4, MUC5B, MVB12A, MXD3, MYBL2, MYEOV, MYH4, MYL6B, MYO15B, MYO7A, MZF1, NAAA, NABP2, NACC2, NADSYN1, NAMPT, NARS1, NBPF1, NBPF10, NBR1, NCAM1, NCK1, NCOA3, NCOR2, NDFIP1, NDFIP2, NDN, NDUFA12, NDUFA6, NDUFAF1, NDUFAF6, NDUFB10, NDUFB4, NDUFB9, NDUFS1, NDUFS2, NDUFS3, NEDD1, NEDD8, NEURL4, NFKBID, NGLY1, NGRN, NHP2, NIBAN3, NIF3L1, NINJ2, NIPAL3, NIPSNAP1, NIPSNAP2, NIPSNAP3A, NISCH, NKTR, NME3, NMNAT1, NMRAL1, NOCT, NOL10, NOL12, NOL7, NOXA1, NPAS3, NPIPB4, NPLOC4, NR2F1, NR4A3, NRBP1, NRBP2, NRG1, NRIP1, NSMCE1, NUB1, NUDT19, NUDT5, NUP85, NUPR1, NXPE3, OAT, OCIAD1, OGFRL1, OGG1, OLIG1, OLIG2, OPRD1, ORC6, ORMDL2, OSBPL3, OSTM1, OXER1, PACSIN1, PAGR1, PALD1, PAN2, PAQR8, PARD6B, PARK7, PARP15, PCDHB15, PCDHB2, PCDHGA1, PCDHGA10, PCDHGA11, PCDHGA12, PCDHGA2, PCDHGA3, PCDHGA4, PCDHGA5, PCDHGA6, PCDHGA7, PCDHGA8, PCDHGA9, PCDHGB1, PCDHGB2, PCDHGB3, PCDHGB4, PCDHGB5, PCDHGC4, PCDHGC5, PCED1A, PCGF5, PCNP, PCNT, PCSK7, PDCD2, PDCD4, PDCD5, PDCL3, PDE4C, PDE6B, PDE8A, PDHB, PDHX, PDSS2, PEX11B, PFKM, PGGHG, PGRMC2, PHAF1, PHB2, PHF20, PHF7, PHKB, PHLDB3, PHRF1, PIAS1, PICK1, PIDD1, PIEZO1, PIGG, PIGR, PIGS, PIK3CB, PILRB, PIP4K2C, PIP5K1C, PKD1, PKM, PLAG1, PLCL2, PLEC, PLEKHF2, PLEKHG3, PLEKHH3, PLEKHO1, PLK3, PLPP2, PLRG1, PLXNA4, PMAIP1, PMPCB, PNMA1, PNMT, PNRC1, POLD1, POLE, POLN, POLR2F, POLR2J2, POLR3G, POLR3GL, POMP, POU5F2, PPBP, PPCDC, PPCS, PPEF2, PPM1N, PPP1CC, PPP1R10, PPP1R11, PPP1R12C, PPP1R15B, PPP1R7, PPP3CC, PPP3R1, PRDM1, PRDM2, PREP, PRKAB2, PRKACA, PRKAG1, PRKCQ, PRKRA, PRMT2IP, PRORP, PRPF3, PRPF38B, PRPH2, PRPSAP1, PRR12, PRR22, PRR4, PRR5L, PRSS53, PRUNE1, PRX, PRXL2C, PSKH1, PSMA1, PSMB2, PSMB3, PSMB5, PSMB7, PSMC1, PSMC4, PSMC5, PSMD1, PSMD12, PSMD13, PSMD6, PSMD7, PSMD8, PSME1, PSME3IP1, PSME4, PSORS1C1, PSPN, PSTPIP2, PTBP1, PTPN18, PTPRA, PTRHD1, PVALB, PYGL, PYM1, QNG1, QTMAN, RAB10, RAB12, RAB14, RAB29, RAB2A, RAB40B, RABEP1, RABEP2, RABGEF1, RACGAP1, RAD51D, RAD52, RAD54L2, RAI1, RAMACL, RANBP9, RARG, RARRES2, RASA2, RASGRP2, RASSF5, RBM12B, RBM14, RBM28, RBM47, RBM5, RBM8A, RC3H1, RCAN2, RCBTB1, RCHY1, RDH16, RDH5, RECQL5, REEP4, REEP5, REG4, RGPD5, RGS12, RHNO1, RHOA, RHOF, RHPN1, RIF1, RIPK3, RITA1, RMC1, RMI2, RNF121, RNF130, RNF170, RNF40, RNF41, RNF44, RNF8, RP9, RPA1, RPL23A, RPL37, RPL7A, RPLP0, RPP38, RPP40, RPRD1A, RPSA, RRH, RRP36, RSRC2, RSRP1, RTF2, RTL10, RTN4IP1, RTTN, RUSF1, RWDD2B, RXYLT1, S100A6, S1PR5, SAA1, SACK1H, SAMM50, SAP18, SAR1B, SARS1, SBF1, SCARB2, SCD, SCRIB, SCRN3, SCYL3, SDAD1, SDE2, SDF4, SDHB, SEC23IP, SEC24A, SEC24B, SELENOS, SENP2, SEPHS2, SEPTIN11, SERGEF, SERINC3, SERPINA5, SERTAD3, SETDB2, SF3A2, SFXN2, SGPP2, SH2D1B, SHD, SHISA2, SHPK, SHROOM1, SIGMAR1, SIN3B, SIPA1, SIRAL1, SIX2, SLBP, SLC12A2, SLC12A4, SLC16A7, SLC1A4, SLC25A1, SLC25A12, SLC25A15, SLC25A28, SLC25A3, SLC25A46, SLC28A1, SLC29A4, SLC35G5, SLC37A4, SLC38A10, SLC44A1, SLC44A4, SLC45A1, SLC49A3, SLC49A4, SLC4A1AP, SLC4A8, SLC60A2, SLC7A10, SLFNL1, SLITRK5, SMAD2, SMAP1, SMARCB1, SMCO4, SMIM10L1, SMIM20, SMYD3, SNAP29, SNF8, SNRNP200, SNRNP70, SNRPC, SNRPN, SNX1, SNX5, SNX8, SORCS1, SOX12, SP140, SPACA6, SPATA25, SPCS1, SPCS2, SPDYA, SPG11, SPG21, SPHK2, SPIDR, SPINT2, SPMIP4, SPON1, SPPL2B, SPRED3, SPRING1, SPRYD7, SPTBN5, SPTLC1, SREK1, SRGAP2, SRP54, SRPRA, SRRM2, SRRM3, SRSF10, SRSF8, SSBP1, SSR1, SSR2, SSU72, ST14, ST20-MTHFS, STAB1, STAMBPL1, STARD10, STIL, STK24, STK38, STKLD1, STN1, STX18, STX8, SUCLA2, SUGP1, SUMO1, SUN2, SYCP3, SYF2, SZRD1, SZT2, TADA2B, TAF1C, TARS1, TAS2R19, TAS2R3, TAS2R30, TAS2R31, TAS2R46, TBC1D1, TBC1D3, TBC1D3G, TBCB, TBCC, TCAIM, TCIRG1, TEN1, TEPSIN, TERF2IP, TFF3, TFIP11, TGFBR3L, THOC1, TIGD3, TIMM23, TIPRL, TLK1, TLK2, TLNRD1, TMA16, TMBIM4, TMC5, TMC6, TMC8, TMED1, TMEM11, TMEM131L, TMEM138, TMEM147, TMEM167B, TMEM175, TMEM192, TMEM259, TMEM260, TMEM267, TMEM39A, TMEM45B, TMEM54, TMEM63A, TMEM69, TMEM80, TMEM87A, TMEM9, TMEM9B, TMPPE, TMX2, TNFRSF10B, TNFRSF14, TNFRSF1A, TNFRSF25, TNFSF12-TNFSF13, TNK2, TNN, TNRC6C, TNS4, TONSL, TOR1AIP1, TOR4A, TOX3, TPCN1, TPCN2, TPD52, TPI1, TPK1, TPM1, TPRG1, TRAPPC1, TRIB3, TRIM11, TRIM52, TRIM63, TRIP4, TRMT44, TRMT6, TRPC4AP, TRPT1, TRPV1, TRPV3, TRRAP, TSEN15, TSPAN17, TSPAN5, TSPEAR, TSPOAP1, TSPYL4, TTC1, TTC17, TTC31, TTC34, TTL, TTLL1, TUBB4A, TUBE1, TUBGCP6, TUG1, TULP4, TYK2, U2AF2, UBA7, UBAP1, UBAP1L, UBC, UBE2D2, UBE2D4, UBE2E3, UBE2K, UBE2L3, UBE2Q2, UBQLN1, UBXN1, UCHL3, UCP3, UEVLD, UFC1, UFD1, UNC13D, UNC93B1, UPK3BL1, UPK3BL2, UPP1, UQCC1, UQCRFS1, URI1, UROS, USE1, USP30, UTP14C, VAPA, VDAC1, VIL1, VMA22, VMAC, VPS25, VPS26A, VPS26C, VPS33A, VPS53, VPS72, WASHC3, WBP11, WDR11, WDR20, WDR27, WDR43, WDR53, WDR54, WDR77, WDR90, WDR97, WIPI1, WNT10B, WSB1, WTAP, WWP1, XNDC1N, XPO5, XRCC6, XYLT1, YARS2, YBEY, YJEFN3, YPEL1, YPEL2, YTHDF1, YTHDF2, YTHDF3, YWHAB, YWHAE, YWHAZ, ZBED8, ZBTB22, ZBTB43, ZBTB45, ZBTB5, ZC3H6, ZCRB1, ZCWPW2, ZDHHC11, ZDHHC11B, ZDHHC3, ZDHHC6, ZFAND3, ZFP3, ZFPM1, ZMYND8, ZNF142, ZNF16, ZNF251, ZNF268, ZNF28, ZNF280B, ZNF32, ZNF324, ZNF333, ZNF37A, ZNF436, ZNF440, ZNF441, ZNF469, ZNF500, ZNF512, ZNF513, ZNF526, ZNF559, ZNF580, ZNF594, ZNF669, ZNF676, ZNF692, ZNF727, ZNF76, ZNF783, ZNF785, ZNF862, ZNG1B, ZNG1C, ZRANB1, ZSCAN25, ZSCAN5A
